Source: Rummagene, which extracts columns of genes from supplementary tables. Genes are given as human symbols even where the study used another organism, and not in the table's order.

Genes (5): ACTC1 GATA4 MYH6 TBX20 TLL1
Column: v1.xml-TABLE_III-Unnamed_0; v1.xml-TABLE_IV-Unnamed_0; v1.xml-TABLE_V-Unnamed_0; v1.xml-TABLE_VI-Unnamed_0

Paper: PMC3860755
